Source: Rummagene, which extracts columns of genes from supplementary tables. Genes are given as human symbols even where the study used another organism, and not in the table's order.

Genes (298): A2M ABRAXAS1 ACHE ACP5 ADAM30 ADCYAP1 ADIPOQ AGRP AIFM1 ANAPC10 ANTKMT APOL1 APOM APP ARB2A ARHGAP1 ARHGDIA ARL2 ASH1L ASPN ATF6 ATP1B2 BGN BIRC2 BMP10 BMP4 BMX BRD4 BTC C17orf78 C1QTNF2 C1orf56 C5orf15 C7 CA11 CABLES2 CACNA2D3 CAMKK1 CAV3 CCDC134 CCL15 CCL5 CD109 CD2 CD300LF CD4 CDH1 CDH7 CHGA CHGB CHL1 CHST12 CHST14 CHST3 CHST9 CLEC2L CLEC4M CLEC6A CLEC7A CMA1 CNTFR CNTN1 CNTN4 COL26A1 COL9A1 COLEC12 CRAT CRIM1 CRLF1 CRP CRTAM CRYAA CSF3 CTF1 DCAF5 DCBLD2 DEFB110 DEFB115 DEFB129 DKK3 DLX3 DNASE1L2 DSG2 EDIL3 EHBP1 EID3 ENAH ENG ENPP5 EPOR ETNK1 F13B F5 FAM162A FAS FBLN1 FBLN5 FGF17 FGF22 FGL1 FLRT2 FLVCR1 FMOD FMR1 FSTL1 GCNT1 GDF10 GET3 GH2 GHR GPNMB GRP GSTM1 GUCA2B GZMB HBQ1 HEG1 HIF1A HIKESHI HPX IBSP IER3IP1 IFIT2 IFIT3 IFNA14 IFNA7 IFNGR2 IGDCC4 IGF1R IGF2 IGFBP2 IGFBP3 IGLON5 IL13 IL17B IL1R1 IL36B IL4 IL6 IL6ST IL7 IRF6 ISCU ITIH3 KCNAB2 KCNE5 KCNJ11 KCNN1 KERA KIAA0040 KLRK1 KREMEN1 KRT1 KRT20 LAT2 LCN2 LCORL LEP LETMD1 LGALS4 LIF LIFR LNX1 LOC102724197 LRPAP1 LRRN1 LTBP4 LYSMD4 MACO1 MAP4K3 MDM2 MFRP MMP16 MMP2 MMP3 MMP9 MPIG6B MRC1 MRPL52 MSN MXRA8 MYC MYL6B MYOM2 MYSM1 MZT1 NAB2 NCAM1 NCAM2 NCR2 NDE1 NDNF NEFL NLGN1 NLRP4 NR1H4 NR4A1 NRP1 NT5C2 NTN1 NTRK3 OPALIN P3H1 PAPPA2 PATE4 PAWR PC PCDHB10 PCDHGA10 PCDHGB2 PCNA PDE3A PDE5A PDE7A PI3 PIN1 PLA2G12B PLA2G2C PLA2G2E PLA2G5 PLAU POLR1C POSTN PPBP PPID PQBP1 PRDX4 PROK1 PSMA6 PSME1 PSME3 PTPRH QKI RAF1 RBL2 RBM22 RNASE4 RNF150 ROBO1 RSPO1 RSRP1 RXFP1 S100A13 SCARF2 SEMA6A SERPINA4 SERPINE1 SERPINF2 SHBG SHC4 SHISAL2B SMOC1 SMPDL3A SMR3B SOD2 SOD3 SPON1 STC1 SURF1 SVEP1 SYT17 TAFA4 TAGLN TARDBP TBCA TCN2 TEC TFF1 TFPI TFPI2 TFRC TGFBI THBS3 THTPA TIMP4 TINAGL1 TMCC3 TMEM132A TMEM132C TMPRSS11A TMPRSS15 TMUB2 TNFRSF11B TNFRSF4 TOR1AIP1 TP53 TP53I11 TRABD2A TSLP TTC17 TWF1 TXLNA TXNDC11 UNC13A VAMP4 VWF WFIKKN2 XCL1
Column: media-1.xlsx-Sup_table_2-Unnamed_1
Caption: APOE-ε4 allele, had lower BMI, and had lower education levels compared to healthy individuals (**Supplementary Table 1**)

Genes (102): ACHE ADAM30 ADIPOQ AGRP ANAPC10 APOM ARL2 ASH1L ATAD1 BIRC2 BRD4 C1GALT1C1 C1QTNF2 C1orf56 C7 CARTPT CCDC134 CCL5 CD4 CD70 CLEC2L CLEC6A COL23A1 CRIM1 CRP DEFB103B DEFB129 DKK3 DLX3 EPOR FAM162A FAM209B FAM20B FMR1 GCNT1 GPNMB GRP GZMB HEG1 HIKESHI IBSP IER3IP1 IGFBP2 IL1R1 IL7 ISCU KCNAB2 KCNJ11 LAD1 LAT2 LCORL LEMD1 LEP LRRN1 LRRTM4 LTBP4 LYSMD4 MAP4K3 MAPT MBTPS1 MPIG6B MXRA8 MYC NLGN1 NTN1 OSTN PATE4 PCDHGA10 PCDHGC5 PDE5A PIN1 PLA2G2C PLA2G2E POSTN PQBP1 PROK1 PSMA6 PSME3 PYDC1 QKI RAF1 RNF150 RSRP1 S100A13 SCARB2 SETMAR SMOC1 SPON1 SVEP1 SYT17 TBCA TEC TFPI2 TMCC3 TMPRSS11A TMPRSS15 TNFRSF14 TNFRSF4 TNFSF10 TXLNA VAMP4 XDH
Column: media-1.xlsx-Sup_table_3-Unnamed_1
Caption: APOE-ε4 allele, had lower BMI, and had lower education levels compared to healthy individuals (**Supplementary Table 1**)

Genes (21): ATAD1 C1GALT1C1 CARTPT CD70 COL23A1 DEFB103B FAM209B FAM20B LAD1 LEMD1 LRRTM4 MAPT MBTPS1 OSTN PCDHGC5 PYDC1 SCARB2 SETMAR TNFRSF14 TNFSF10 XDH
Column: media-1.xlsx-Sup_table_4-Supplementary_table_4
Caption: APOE-ε4 allele, had lower BMI, and had lower education levels compared to healthy individuals (**Supplementary Table 1**)

Genes (10): ARL2 CKAP4 CLEC3B EHMT2 ERAP1 IRF6 LRRN1 S100A13 SPINK9 TBCA
Column: media-1.xlsx-Sup_table_5-Unnamed_1; media-1.xlsx-Sup_table_6-Unnamed_1
Caption: APOE-ε4 allele, had lower BMI, and had lower education levels compared to healthy individuals (**Supplementary Table 1**)

Genes (315): A2M ABRAXAS1 ACHE ACP5 ADAM30 ADCYAP1 ADIPOQ AGRP AIFM1 ANAPC10 ANTKMT APOL1 APOM APP ARB2A ARHGAP1 ARHGDIA ARL2 ASH1L ASPN ATAD1 ATF6 ATP1B2 BGN BIRC2 BMP4 BMX BRD4 BTC C17orf78 C1GALT1C1 C1QTNF2 C1orf56 C5orf15 C7 CA11 CABLES2 CACNA2D3 CARTPT CAV3 CCDC134 CCL15 CCL5 CD109 CD2 CD300LF CD4 CD70 CDH1 CDH7 CHGA CHGB CHL1 CHST12 CHST14 CHST3 CHST9 CKAP4 CLEC2L CLEC3B CLEC4M CLEC6A CMA1 CNTFR CNTN1 CNTN4 COL23A1 COL26A1 COL9A1 COLEC12 CRAT CRIM1 CRLF1 CRP CRYAA CSF3 CTF1 DCAF5 DCBLD2 DEFB103B DEFB110 DEFB115 DEFB129 DKK3 DLX3 DNASE1L2 DSG2 EDIL3 EHBP1 EHMT2 EID3 ENAH ENG ENPP5 EPOR ERAP1 ETNK1 F13B F5 FAM162A FAM209B FAM20B FAS FBLN1 FBLN5 FGF17 FGF22 FGL1 FLRT2 FLVCR1 FMOD FMR1 FSTL1 GCNT1 GDF10 GET3 GH2 GHR GPNMB GSTM1 GUCA2B GZMB HBQ1 HEG1 HIF1A HIKESHI HPX IBSP IER3IP1 IFIT2 IFIT3 IFNA14 IFNA7 IFNGR2 IGDCC4 IGF1R IGFBP2 IGFBP3 IGLON5 IL13 IL17B IL1R1 IL36B IL4 IL6 IL6ST IL7 IRF6 ISCU ITIH3 KCNAB2 KCNE5 KCNJ11 KCNN1 KERA KIAA0040 KLRK1 KREMEN1 KRT1 KRT20 LAD1 LAT2 LCN2 LCORL LEMD1 LEP LETMD1 LGALS4 LIF LIFR LNX1 LOC102724197 LRPAP1 LRRN1 LRRTM4 LTBP4 LYSMD4 MACO1 MAP4K3 MAPT MBTPS1 MDM2 MFRP MMP16 MMP2 MMP3 MMP9 MPIG6B MRC1 MRPL52 MSN MXRA8 MYC MYL6B MYOM2 MYSM1 MZT1 NAB2 NCAM1 NCAM2 NCR2 NDE1 NDNF NEFL NLGN1 NLRP4 NR1H4 NR4A1 NRP1 NT5C2 NTN1 NTRK3 OPALIN OSTN P3H1 PAPPA2 PATE4 PAWR PC PCDHB10 PCDHGA10 PCDHGB2 PCDHGC5 PCNA PDE3A PDE5A PDE7A PI3 PIN1 PLA2G12B PLA2G2C PLA2G2E PLA2G5 PLAU POLR1C POSTN PPID PQBP1 PRDX4 PROK1 PSMA6 PSME1 PSME3 PTPRH PYDC1 QKI RAF1 RBL2 RBM22 RNASE4 RNF150 ROBO1 RSRP1 RXFP1 S100A13 SCARB2 SCARF2 SEMA6A SERPINA4 SERPINE1 SERPINF2 SETMAR SHBG SHC4 SMOC1 SMPDL3A SMR3B SOD2 SOD3 SPINK9 SPON1 STC1 SURF1 SVEP1 SYT17 TAFA4 TAGLN TARDBP TBCA TCN2 TEC TFF1 TFPI TFPI2 TFRC TGFBI THBS3 THTPA TIMP4 TINAGL1 TMCC3 TMEM132A TMEM132C TMPRSS11A TMPRSS15 TMUB2 TNFRSF11B TNFRSF14 TNFRSF4 TNFSF10 TOR1AIP1 TP53 TP53I11 TRABD2A TSLP TTC17 TWF1 TXLNA TXNDC11 UNC13A VAMP4 VWF WFIKKN2 XCL1 XDH
Column: media-1.xlsx-Sup_table_9-Unnamed_2
Caption: APOE-ε4 allele, had lower BMI, and had lower education levels compared to healthy individuals (**Supplementary Table 1**)

Genes (248): ACTN1 ACTR1A AHCTF1 AHI1 AJUBA AKAP9 ALMS1 APP ARL2 AURKA AURKB B9D2 BORA BORCS6 BUB1 BUB1B BUB3 C2CD3 CAVIN2 CCNB1 CCNB2 CCND2 CCP110 CD44 CD46 CDC20 CDC42 CDCA5 CDCA8 CDK1 CDK5RAP2 CENPA CENPC CENPE CENPF CENPH CENPI CENPK CENPL CENPM CENPN CENPO CENPP CENPQ CENPS CENPT CENPU CEP135 CEP152 CEP162 CEP192 CEP250 CEP290 CEP41 CEP43 CEP57 CEP63 CEP70 CEP76 CEP78 CEP89 CEP97 CETN2 CKAP5 CLASP1 CLASP2 CLIP1 CNTRL CPAP CSNK1D CSNK1E DCTN1 DCTN2 DCTN3 DIAPH2 DISC1 DNAJA2 DSN1 DYNC1H1 DYNC1I1 DYNC1I2 DYNLL1 EP300 ERCC6L ESPL1 EZR F13A1 FBF1 FGF1 FZD8 GNAT1 GRIN2D GSTA1 GSTA4 GSTM1 GSTP1 H2AX HAUS1 HAUS2 HAUS3 HAUS4 HAUS5 HAUS6 HAUS7 HAUS8 HMMR HNRNPA1 HNRNPDL HRAS HSP90AA1 ICAM2 IFIT2 IFIT3 IL1A IL6ST INCENP IQCB1 IRF6 ISG15 ITGB3BP JAK1 JAK2 KIF18A KIF24 KIF2A KIF2B KIF2C KNL1 KNTC1 KRAS LIFR MAD2L1 MAP4K4 MAPRE1 MARK4 MGST3 MIS12 MKS1 MSN NCF1 NDC80 NDE1 NDEL1 NEDD1 NEFL NEK2 NHERF1 NPHP1 NPHP4 NRAS NSL1 NUF2 NUP107 NUP133 NUP160 NUP37 NUP43 NUP85 NUP98 ODF2 OFD1 PAFAH1B1 PCNT PDE6D PDS5A PDS5B PF4 PFDN6 PLEK PLK1 PLK4 PMF1 PPP1CC PPP2R1A PRKACA PRKAR2B RAB11A RAB3IP RAB8A RAD21 RALA RANBP2 RANGAP1 RASGRF2 RP2 RPGRIP1L RPLP1 RPS27 SCLT1 SDCCAG8 SEC13 SEH1L SELL SFI1 SGO1 SGO2 SKA1 SKA2 SLA SLC25A4 SMC1A SNRNP70 SNRPA SNRPA1 SNRPB2 SNRPC SPC24 SPC25 SPDL1 SPN SSNA1 STAG1 STAG2 SYT1 TAOK1 TBCA TCP1 TCTN1 TCTN2 TCTN3 THBS1 TMEM67 TP53I11 TTBK2 TUBA1A TUBA4A TUBB TUBB4A TUBB4B TUBG1 TUBG2 TUBGCP2 TUBGCP3 TUBGCP5 TUBGCP6 UBC UBD UTRN VCAM1 WAPL WLS XPO1 YWHAE YWHAG ZNF365 ZW10 ZWILCH ZWINT
Column: media-1.xlsx-Sup_table_10-Unnamed_1
Caption: APOE-ε4 allele, had lower BMI, and had lower education levels compared to healthy individuals (**Supplementary Table 1**)

Genes (143): ACTN2 AKAP9 ARFGAP1 ARHGDIA ARL2 ARL2BP ATXN1 B9D1 BRCA1 BSND CAMK2A CAMK2B CAMK2D CC2D2A CD93 CEP131 CEP164 CEP72 CEP83 CFAP36 CTF1 DLG4 GJA1 GRIA1 GRIA2 GRIA3 GRIA4 GRIN1 GRIN2A GRIN2B GRIN2C GSTA3 GSTA5 GSTCD GSTK1 GSTM1 GSTM2 GSTM3 GSTM4 GSTM5 GSTO1 GSTO2 GSTT2 GSTT2B HNRNPA2B1 HNRNPD HNRNPL HSD17B10 HSD17B4 ICAM3 IFIT1 IFIT2 ILF2 ILF3 LBP LRRK2 LRRN1 MAD1L1 MAP2 MAP3K5 MAPK1 MAPK3 MATR3 MDM2 MGST1 MGST2 MSN MTMR2 MYO5A MYO5C NCF4 NDE1 NDEL1 NDN NEFL NF2 NINL NUDC PABPC1 PABPC4 PFDN4 PKN1 PPP1CC PPP2CA PPP2CB PPP2R2C PPP2R5D PSEN1 RASGRF1 RCC2 RCN2 RDX RPGR RPIA RPL31 RPS27A S100A13 SCN10A SELPLG SMC3 SNRPB SNRPD1 SNRPD2 SNRPD3 SNRPE SNRPF SOST SPTAN1 STING1 SUMO1 SUMO3 SUMO4 SYK TBCA TBCD TMCC3 TMEM216 TOE1 TPR TPX2 TRIM15 TRIM2 TSC1 TUBB TUBB1 TUBB2A TUBB2B TUBB3 TUBB4A TUBB4B TUBB6 TUBB8 TUBGCP4 UBA52 UBB UBC UNC119 VBP1 VIM YBX1 YBX3 YWHAG YWHAH
Column: media-1.xlsx-Sup_table_10-Unnamed_5
Caption: APOE-ε4 allele, had lower BMI, and had lower education levels compared to healthy individuals (**Supplementary Table 1**)

Genes (17): APP ARFGAP1 DLG4 GSTM1 GSTM3 GSTO1 GSTP1 IL6ST ISG15 LBP LIFR MAPK3 PLEK RPIA SELL SELPLG VCAM1
Column: media-1.xlsx-Sup_table_12-Unnamed_1
Caption: APOE-ε4 allele, had lower BMI, and had lower education levels compared to healthy individuals (**Supplementary Table 1**)

Genes (17): ARL2 C1orf56 CTF1 GSTM1 HBQ1 IFIT2 IRF6 LOC102724197 LRRN1 MSN NDE1 NEFL S100A13 SHISAL2B TBCA TMCC3 TP53I11
Column: media-1.xlsx-Sup_table_13-Unnamed_1; nihpp-2023.11.08.23298251v1.nxml--Unnamed_0
Caption: APOE-ε4 allele, had lower BMI, and had lower education levels compared to healthy individuals (**Supplementary Table 1**)

Genes (106): ACHE ACP5 ADIPOQ AGRP APOL1 APOM APP ARHGAP1 ASPN ATP1B2 C1orf56 C7 CA11 CACNA2D3 CCL15 CCL5 CD109 CDH1 CHGA CHL1 CHST12 CHST9 CLEC3B CLEC6A CNTFR CNTN1 CNTN4 COL23A1 CRLF1 CRP DCBLD2 DKK3 DSG2 ENG ENPP5 ERAP1 F13B F5 FAM20B FAS FBLN1 FGL1 FLRT2 FMOD FSTL1 GHR GPNMB GSTM1 GUCA2B GZMB HPX IBSP IGDCC4 IGFBP3 IGLON5 IL1R1 IL6ST ITIH3 KREMEN1 LGALS4 LIFR LRPAP1 LRRTM4 MMP2 MMP3 MMP9 MRC1 NCAM1 NCAM2 NLGN1 NRP1 NTN1 NTRK3 PATE4 PI3 PLA2G12B PLA2G5 PLAU POSTN PPID RNASE4 ROBO1 SCARF2 SEMA6A SERPINA4 SERPINE1 SERPINF2 SHBG SMOC1 SMPDL3A SOD3 SPON1 STC1 SVEP1 TAGLN TCN2 TFF1 TGFBI THBS3 TIMP4 TINAGL1 TMEM132A TMEM132C TNFRSF11B VWF WFIKKN2
Column: media-1.xlsx-Sup_table_15-Unnamed_1
Caption: APOE-ε4 allele, had lower BMI, and had lower education levels compared to healthy individuals (**Supplementary Table 1**)

Genes (14): ACHE APP CHGA CHST12 HPX IBSP IGLON5 IL6ST LGALS4 PPID SOD3 TINAGL1 TNFRSF11B WFIKKN2
Column: media-1.xlsx-Sup_table_16-Unnamed_1
Caption: APOE-ε4 allele, had lower BMI, and had lower education levels compared to healthy individuals (**Supplementary Table 1**)

Genes (24): ARL2 BIRC2 C1orf56 CHGB CRP CTF1 ERAP1 GHR GSTM1 HPX IGFBP2 IRF6 ITIH3 LEP LRRN1 MSN NEFL PSME1 S100A13 SMOC1 TBCA TINAGL1 TP53 WFIKKN2
Column: media-1.xlsx-Sup_table_17-Unnamed_1
Caption: APOE-ε4 allele, had lower BMI, and had lower education levels compared to healthy individuals (**Supplementary Table 1**)

Genes (97): A2M ACHE ACP5 ADCYAP1 AIFM1 APOM APP ARHGAP1 ARHGDIA ATAD1 ATF6 ATP1B2 BGN BIRC2 BRD4 C7 CACNA2D3 CCDC134 CCL15 CD109 CHGA CHGB CKAP4 CLEC2L CLEC3B CNTN1 CRIM1 CTF1 DKK3 DNASE1L2 EID3 ENPP5 F5 FAM162A FAS FBLN1 FBLN5 FLRT2 FMR1 GPNMB HBQ1 HPX IFIT3 IFNGR2 IGDCC4 IGFBP2 IL17B IRF6 ISCU ITIH3 KCNE5 KCNN1 LEP LETMD1 LRRN1 LRRTM4 MAP4K3 MAPT MMP16 MRC1 MSN NCAM1 NCAM2 NEFL NTN1 PAWR PCDHB10 PCDHGA10 PCDHGC5 PCNA PI3 PIN1 PLA2G2E POSTN PPBP PPID PRDX4 PSMA6 PSME1 PSME3 RBM22 RNASE4 S100A13 SERPINE1 SMOC1 SMPDL3A SPON1 TAGLN TBCA TFPI THTPA TMEM132A TNFRSF11B TP53I11 TWF1 UNC13A VWF
Column: media-1.xlsx-Sup_table_19-Unnamed_1
Caption: APOE-ε4 allele, had lower BMI, and had lower education levels compared to healthy individuals (**Supplementary Table 1**)

Genes (18): ACHE ADAM30 BRD4 CD4 CLEC2L IGF2 IL1R1 LCORL NCAM1 NLGN1 PLA2G2E PROK1 SMOC1 SOD3 SPON1 SURF1 SVEP1 TFPI
Column: nihpp-2023.11.08.23298251v1.nxml--Entrez_symbol
Caption: associations with LOAD at nominal significance (P < 0.05) in the smaller ACE cohort (**Table 3**)  Replication of the LOAD associated proteins from AGES in the ACE cohort. All proteins with nominal P<0.05 in either model are shown. P and FDR values <0.05 are highlighted in boldGene symbolLRRN1C1orf56CTF1NEFLTBCATIMP4IGFBP2GH2AGRPCD2TP53ERAP1S100A13STC1COL26A1GSTM1SHBGSMOC1SOD3FGL1TP53I11CHGBGCNT1C7SERPINE1CD109CHST12NDNFIFNA7MZT1PI3SPON1CLEC2LARL2

Genes (34): AGRP ARL2 C1orf56 C7 CD109 CD2 CHGB CHST12 CLEC2L COL26A1 CTF1 ERAP1 FGL1 GCNT1 GH2 GSTM1 IFNA7 IGFBP2 LRRN1 MZT1 NDNF NEFL PI3 S100A13 SERPINE1 SHBG SMOC1 SOD3 SPON1 STC1 TBCA TIMP4 TP53 TP53I11
Column: nihpp-2023.11.08.23298251v1.nxml--Model_1

Paper: PMC10659486
